Paper: PMC10873635
Gene lists read by software from the paper's tables and supplementary files (Rummagene). Names were converted to human gene symbols, whatever the organism studied; row order is not kept.

Column: pnas.2318024121.sapp.pdf-80-Human_Genes
Genes (16): SQLE PCSK9 HMGCS1 INSIG1 SREBF2 LDLR LSS H6PD HMGCR INSIG2 SCD ACSS2 FDFT1 FASN APOE SCAP
